Paper: PMC11225904
Gene lists read by software from the paper's tables and supplementary files (Rummagene). Names were converted to human gene symbols, whatever the organism studied; row order is not kept.

Column: main.nxml-Table_2-Target_gene
Genes (8): AKT1 AMH CYP1B1 DEGS1 GDF9 RAP1B SIRT1 TRPM3
